Paper: PMC4897072
Gene lists read by software from the paper's tables and supplementary files (Rummagene). Names were converted to human gene symbols, whatever the organism studied; row order is not kept.

Column: ISRN2015-243615.nxml--Groups
Caption: Means and standard deviations of enamel and dentin microshear bond strengths are presented in **Table 3**  Means and standard deviations for enamel and dentin microshear bond strength (MPa)EnamelG1G2G3G4G5G6G7
Genes (6): BAG6, C6orf47, GPANK1, PRB3, MSH5, CLIC1
